Paper: PMC7446938
Gene lists read by software from the paper's tables and supplementary files (Rummagene). Names were converted to human gene symbols, whatever the organism studied; row order is not kept.

Column: v1.xml-Table_1-Unnamed_0
Genes (8): SDHD, SDHC, NFIC, SDHA, EPAS1, VHL, MAX, SDHB
